Paper: PMC2014744
Gene lists read by software from the paper's tables and supplementary files (Rummagene). Names were converted to human gene symbols, whatever the organism studied; row order is not kept.

Column: 1742-2094-4-21.nxml--Kinase_1
Caption: residue" characteristic of many protein kinases. In p38α and p38β, the gatekeeper residue is Thr**1**  MW01-2-069A-SRM selectivity in standard kinase profiling screenIRAK4JAK2JNK1α 1LynERK1ERK2MAPKAP-K2MAPKAP-K3MEK1MKK4MKK7β
Genes (8): IRAK4 MAPK3 JAK2 MAPKAPK3 MAP2K4 MAPK1 MAP2K1 MAPKAPK2
